Paper: PMC12834820
Source: Rummagene, which extracts columns of genes from supplementary tables. Genes are given as human symbols even where the study used another organism, and not in the table's order.

Column: fonc-15-1750297.nxml-Table_1-Gene
Genes (5): CDK4 CDK6 E2F1 EZH2 RB1
